Source: Rummagene, which extracts columns of genes from supplementary tables. Genes are given as human symbols even where the study used another organism, and not in the table's order.

Genes (11): USP16 APOC1 SAP18 HBB HBA2 NCAM1 SERPINA3 TTR IRF3 AKR1C1 NR4A2
Column: 12864_2014_Article_6117.pdf-3-Gene_symbol

Genes (30): STX16 DNAJC12 NCAM1 TNFSF10 SAP18 SLC26A2 PLPBP DACH1 GNRH1 PIK3R3 CLIC4 HINT1 HBQ1 SERPINA1 SGCB DCLRE1A IRF3 LXN SLCO1A2 KDELR2 NR4A2 SMARCC1 USP14 NGFR ZNF397 TWIST1 MEF2C HBB TM7SF3 GALNT15
Column: 12864_2014_6117_MOESM2_ESM.xlsx-Additional_table_2-Previous_gene_symbol
Caption: to perform RT-qPCR for a subset of differentially expressed genes. This subset (Additional file **2**)  Additional file 2: List of 97 differentially expressed probe sets selected as RT-qPCR candidates. Probe IDs and Previous Gene Symbol annotation as of release 29 of the Affymetrix® Rhesus Annotation library (01/July/09). Current Gene Symbol annotation as of the latest Affymetrix® Rhesus Annotation library (release 32 - 09/June/11). Gene Name and RefSeq Transcript IDs as of Ensembl release 72 (June 2013). Annotation using alignment with the human genome has been performed (as stated in the gene name column) for the most highly regulated probe sets with unknown macaque annotation. P-values and fold changes are reported for all genes. (XLSX 57 KB)

Genes (19): SMARCC1 ACVR1C PMM2 KPNA6 RIOK2 GALNT15 IRF3 ZNF397 SAP18 STX16 FLVCR1 PLEKHA8 SERPINA1 PLPBP TM7SF3 TXNL4A PAPLN CSNK1G3 SLCO1A2
Column: 12864_2014_6117_MOESM1_ESM.xlsx-Additional_table_1-Gene_Symbol
Caption: bioinformatics analysis identified 300 probe sets that were up- or down-regulated about twofold (≥ |**1**)  Additional file 1: List of 86 differentially expressed probe sets with p values ≤ 0.005 and FC ≥ │2│. Probe ID, Gene Symbol, Gene Name and RefSeq Transcript IDs annotation as of release 29 of the Affymetrix® Rhesus Annotation library (01/July/09). P-values and fold changes are reported for all 86 probe sets. (XLSX 18 KB)

Paper: PMC4061447
